Gene lists read by software from the paper's tables and supplementary files (Rummagene). Names were converted to human gene symbols, whatever the organism studied; row order is not kept.

Genes (6): BCL11A FAM13A IRF1 S100A3 SLC7A5 TRAF3IP2
Column: pone.0042430.s015.xls-Sc_spores_zymosan-Gene_Symbol
Caption: the pathway signatures, DCs stimulated with Curdlan or Mannan shared few responsive elements (22; **Table S2**)  Common and unique differentially expressed genes (DEGs) among the different cell wall stimuli versus the unstimulated control. (XLS)  Click here for additional data file

Genes (30): ADAP2 BASP1 BIRC3 BMP6 CMKLR1 DUSP5 DYRK3 FAM13A FGD3 GCNT1 GFPT2 HHEX IER3 LPAR6 MAF MS4A6A MT1E N4BP2L1 PAQR4 PFKFB4 SDC4 SHPK SLC25A37 SMIM3 TBC1D14 TJP2 TXNIP USP12 ZNF467 ZNF589
Column: pone.0042430.s015.xls-Sc_yeast_Sc_spores-Gene_Symbol

Genes (31): ABTB2 ALPK2 ANKRD22 ARL5B CCR7 CDCA4 CKB CNKSR3 CSF3 DDIT4 DUSP1 DUSP2 EFNA1 IL10 IL12B IL36RN KCTD6 MAF MAP3K8 NIPAL4 RASL11A RGS1 RGS2 SERPINE1 SOCS2 TNC TNFAIP3 TNFSF9 TNIP2 TRAF1 ZC3H12A
Column: pone.0042430.s015.xls-Sc_yeast_Sc_spores_zymosan-Gene_Symbol

Genes (21): ANGPTL4 BCL3 EPSTI1 GBP1 GCH1 HAPLN3 IFI44 IFIH1 LIMK2 NCOA7 NFKB2 NT5C3A PPM1K SAMD9 SAMD9L SP110 TNFRSF4 TNFRSF6B TRIM22 TRIM5 XAF1
Column: pone.0042430.s015.xls-Sc_yeast_curdlan-Gene_Symbol

Genes (8): AVPI1 FOXQ1 GREM1 MCOLN2 NAMPT NFE2 STAT4 WTAP
Column: pone.0042430.s015.xls-Sc_yeast_curdlan_Sc_spores-Gene_Symbol

Genes (36): ADORA2A ANGPTL4 ARL5B BCL2A1 C1QTNF1 CCL5 CHST13 CSRP2 DNAAF1 EBI3 EXOG G0S2 GADD45B GPR132 ICAM1 IFI44L IFNG IL2RA KANK1 LYL1 MT1A NFATC1 NFS1 PANX1 PDE4B PFKFB3 PIM1 PLAT PTX3 RGS16 SGPP2 SLAMF1 SOCS3 SOD2 TNIP3 TRIP10
Column: pone.0042430.s015.xls-Sc_yeast_curdlan_Sc_spores_zymo-Gene_Symbol

Genes (41): ANKRD22 BHLHE22 CAMK1G CD40 CD44 CD69 CDCA4 CFB CLDN1 CSRNP1 CYRIA DAB2 DEFB1 DUSP10 EREG FJX1 FXYD6 HES1 IFNB1 IL10RA IL12A IL1RN ITPKC JUNB KDM6B LTA NPSR1 OAS2 PDE4B PDGFB PIM3 PLA1A PLAUR PLK3 PRDM8 RBBP6 RILPL2 RND1 SNAI1 SPSB1 TRAF1
Column: pone.0042430.s015.xls-Sc_yeast_zymosan-Gene_Symbol

Genes (7): CAVIN1 FERMT2 HEY1 RRAD SERPINE2 SPINK1 TSC22D1
Column: pone.0042430.s015.xls-mannan_Sc_spores-Gene_Symbol

Genes (8): BAMBI GEM HES4 IL23A IL36G IRAK2 MAMLD1 RCAN1
Column: pone.0042430.s015.xls-mannan_Sc_yeast_Sc_spores_zymos-Gene_Symbol

Genes (17): CCL20 CLCF1 CSF2 CXCL1 CXCL2 CXCL8 ELOVL7 F3 IL1A IL1B IL6 MMP10 NFKBIZ PTGS2 SERPINB2 TNF TNFAIP6
Column: pone.0042430.s015.xls-common_to_all-Gene_Symbol

Genes (158): ABHD17C ABHD6 ABI3BP ACKR3 ADAMTS1 ADIRF ADORA3 AKR1C2 ALDH1A3 AMPD3 ANKRD1 ANTXR1 ANXA10 ANXA13 APCDD1L ARHGAP9 BGN BLNK CA12 CALD1 CAV1 CCN1 CCN2 CD200R1 CDC42EP5 CDH11 CEBPA CEMIP CH25H CISH CNN3 COL1A1 COL1A2 COL3A1 COL4A1 COL5A1 COL5A2 COL6A1 COL6A2 COL6A3 COXFA4L3 CRYAB CTHRC1 CTSC CYP27B1 DCBLD2 DCN DDAH1 DKK1 DKK3 DOK2 DOP1B DPP4 DPYSL3 DYDC1 EFEMP2 EHD1 EVI2B FBLN1 FEZ1 FGD2 FGF2 FHL2 FLNC FNDC1 FOXD1 FOXO3 FRMD6 FUT2 FZD6 GFRA2 GJA1 GJB2 GLIS3 GNG11 GPR34 GPR65 GPX8 GRAMD1A HTRA1 IGFBP3 IGFBP7 IPCEF1 IRX3 ISLR ITPR3 KCTD6 KDELR3 KIAA0513 KRT34 LAMA5 LAMB1 LIF LOX LRRC32 LUM MBP MET MMP3 MSX1 MT1F MT1G MT1H MT1M MT1X MYO10 MYO1B NAV2 NMB NT5E P2RY13 PAPPA PDGFRB PENK PERP PLEKHO2 PLOD2 PLS3 POSTN PPARG PPARGC1B PPP1R3C PRRX1 PRRX2 PRSS23 PTGDS PTPN1 PTPN6 PTPRF PTPRO RAB3IL1 RCAN1 RGS19 RGS4 RND3 SASH3 SLAMF8 SLC2A1 SLC35F2 SLC39A14 SLC40A1 SLC7A8 SNAI3 STC2 SUCNR1 SULF1 TASL TFPI2 TMEM45A TNC TPM2 TSC22D1 VASN VCAM1 VEGFA YAP1 ZHX2 ZNF385A
Column: pone.0042430.s015.xls-unique_Sc_spores-Gene_Symbol

Genes (130): ACOT11 ADAMDEC1 ADISSP AGER AIM2 ANGPTL4 AOC3 ARFIP2 ARRDC2 B4GALT2 B4GALT5 BAZ1A BCL2L1 BIRC3 BRAT1 BTG3 CASP2 CBARP CCDC106 CCDC186 CD274 CD80 CDKN2B CENPB COA3 CRLF2 CSF1 CSF3 CTNNB1 CYP4X1 DCP1A DDX60 DUSP8 DYRK1A ELL2 ENTHD1 EZH2 FLT4 FOS FOSL1 FOXO3 GALNT4 GREM1 GSG1L GZMB HSH2D HUS1 ICAM4 IFIT5 IL15RA INSIG1 LAMP3 LCP2 LGALS9C LRP12 LRRC25 MAPKAPK3 MCL1 MDK MED22 MMP7 MSC MTMR8 N4BP2L1 NBN NCKIPSD NFIC NFKBIZ OLR1 P2RX7 PARP10 PDXK PHF19 PLXND1 PML POF1B PPP1R15B PPP1R16A PPP1R1C PTGES2 RASSF5 RBBP6 RDM1 REL RHCG RPS6KB2 RTN4R SAMD4A SAV1 SBNO2 SCN1B SGMS2 SH3GL1 SLAMF7 SLC25A19 SLC26A4 SLC39A3 SLFN5 SLX4 SOCS1 SOD2 SP110 SPATA13 SPIN2B SPRR1A SPSB3 STX11 TBC1D2 TJP2 TMCC2 TMEM217 TMEM54 TMEM81 TNFAIP2 TNFAIP8 TNFRSF9 TOB1 TOP1 TPRG1L TRIM21 TRIM69 UBE2H ULK1 WARS1 XAF1 XIRP1 ZBTB43 ZBTB48 ZHX2 ZNFX1
Column: pone.0042430.s015.xls-unique_Sc_yeast-Gene_Symbol

Genes (6): APOL3 CYP19A1 IFITM2 IL7R KCNJ2 TNFRSF6B
Column: pone.0042430.s015.xls-unique_curdlan-Gene_Symbol

Genes (18): CTRC CXCL5 CYB5D1 ERRFI1 GAL GCNA HBEGF KRT17 NEU4 OSM PHLDA2 PTPRE RASGEF1B RRAD SLC16A10 TNFSF14 TOX2 VGF
Column: pone.0042430.s015.xls-unique_mannan-Gene_Symbol

Genes (16): C2CD4B CD70 DEPP1 ETV3 KRTAP20-2 LAMB3 MEFV NDP NLRP3 NOCT NR4A3 RTP4 SLC2A14 STARD5 TAGAP ZKSCAN2
Column: pone.0042430.s015.xls-unique_zymosan-Gene_Symbol

Paper: PMC3411757
